Source: Rummagene, which extracts columns of genes from supplementary tables. Genes are given as human symbols even where the study used another organism, and not in the table's order.

Genes (25): IFNA4 FRG2B KRTAP1-1 MUC21 TSC1 TMEM14B XCL2 KIR2DS4 MUC4 TPSD1 CASP1 AHNAK2 PNPLA6 PER3 PTPRT CHRNA7 MEF2A AFDN TBP DHX34 POLR2A PCDHA8 ZNF285 RBM23 SPOP
Column: oncotarget-08-102033-s007.docx-0-Gene
Caption: of the CCP (an off-the-shelf AmpliSeq pre-designed targeted sequencing panel covering 409 cancer genes; **Supplementary Appendix 3**)

Genes (409): SMAD4 POT1 RAF1 PAX7 NF1 EPHB1 CRTC1 AXL KLF6 TCL1A BRAF CCND1 PIK3R2 PHOX2B ESR1 ABL2 EXT2 SH2D1A FGFR1 DNMT3A DAXX EXT1 MAP3K7 MARK4 UGT1A1 FANCD2 MYCN MAP2K1 DEK NUMA1 DPYD MLH1 MAGEA1 KMT2A SMAD2 TRIM33 IL6ST FLI1 ERCC1 FOXO3 AFF1 AKT3 KAT6B CD79A KAT6A RARA JAK3 MAP2K2 FOXP1 MYD88 NPM1 FGFR2 ARNT EPHB6 LTF EGFR SYK APC SOX11 TCF3 GNAQ CDKN2B PIK3C2B BIRC3 RUNX1T1 PMS1 CHEK2 XPO1 IL21R HCAR1 MCL1 ALK CYP2C19 PDGFB NFKB2 TGFBR2 LIFR POU5F1 ITGB2 DCC AKT1 RET CKS1B MYCL PPP2R1A PTPRT JAK1 MALT1 IKBKB NFKB1 LPP CIC HRAS NCOA2 RALGDS ADGRB3 CDC73 SF3B1 BCL2L2 CCND2 VHL CSF1R BCL2L1 AURKB PLEKHG5 XPA FGFR4 EP400 PMS2 JAK2 MSH6 RUNX1 PTPN11 MAF NUP98 COL1A1 DDR2 SSX1 CARD11 HSP90AB1 NUP214 KNL1 TRRAP ATR PTEN TBX22 BCL11B GATA2 FZR1 DST TSHR PBRM1 SYNE1 TNK2 MLLT10 ATM SBDS MMP2 GATA3 ERCC4 TAF1 HIF1A ARID1A MRE11 CILK1 ERCC2 STK11 AURKA SMUG1 IGF2 CDH5 NTRK3 LCK IKBKE BLNK PIM1 BCL9 CCNE1 FLT4 DDB2 MTRR GNA11 CMPK1 RRM1 ING4 PDGFRB TPR LAMP1 FLCN PARP1 WAS SDHD KDR PKHD1 PLAG1 PIK3CA FOXL2 CDK4 CTNNB1 BLM NOTCH1 CREB1 ETS1 FGFR3 RNASEL MET ADGRL3 CDH2 TOP1 STK36 FLT1 PML MAPK1 AKT2 MAGI1 ATF1 TCF12 MTR SAMD9 EPHA7 RNF2 RAD50 TSC1 CHEK1 KEAP1 CD79B FANCF ARID2 PDE4DIP HLF CEBPA TSC2 DICER1 BUB1B BCL2 EML4 PTPRD PIK3R1 EPHA3 BCL6 SMARCB1 ETV4 IL2 SGK1 NOTCH4 GUCY1A2 FH MUTYH CYP2D6 WRN TNFAIP3 RB1 ADGRA2 IDH2 MBD1 NCOA4 SETD2 BCL3 NF2 TCF7L1 PDGFRA MPL CDK12 ZNF521 CDH20 NFE2L2 MTOR BAP1 PLCG1 ZNF384 FANCA PALB2 ERCC3 PSIP1 CDK8 MYC ERBB4 ERCC5 IKZF1 NKX2-1 CSMD3 SMO TP53 ITGA10 UBR5 KDM6A EPHB4 PIK3CG IL7R TAF1L HSP90AA1 SOX2 NSD1 EP300 PRKDC PTGS2 PIK3CD KRAS MAP2K4 THBS1 MYH9 RHOH G6PD AMER1 MARK1 TGM7 SUFU LTK CDKN2C MUC1 NCOA1 REL USP9X PTCH1 MAFB BIRC5 SOCS1 ACVR2A PIK3CB SDHC HOOK3 CYLD TRIM24 TRIP11 AKAP9 MDM4 PAX3 MN1 TAL1 AR CDH1 CRKL XPC ITGB3 KMT2C ABL1 CREBBP TNFRSF14 PRKAR1A FN1 GATA1 MEN1 BTK ROS1 BRIP1 MYH11 ERG CRBN ADAMTS20 TLR4 AURKC PGAP3 GRM8 PAX5 MAML2 RECQL4 PAX8 TET2 NSD2 EZH2 PAK3 CBL FAS NRAS WT1 NIN IRF4 FOXP4 FANCG JUN TET1 IRS2 PRDM1 GDNF HNF1A CTNNA1 BCL10 ERBB2 PPARG CDKN2A NLRP1 NOTCH2 FANCC MSH2 FLT3 GNAS KDM5C SDHB TFE3 ERBB3 ETV1 IGF1R KMT2D CDH11 BCL11A PBX1 RPS6KA2 FOXO1 IGF2R TCF7L2 TLX1 ITGA9 SDHA BRD3 NBN ATRX BIRC2 KIT BCR ASXL1 CDK6 TIMP3 SMARCA4 MITF DDIT3 MDM2 AFF3 SRC MAPK8 IDH1 XRCC2 PER1 MYB BMPR1A FBXW7 RNF213 LRP1B NTRK1 SEPTIN9
Column: oncotarget-08-102033-s004.xlsx-CCP_genelist-Gene_ID
Caption: missense, including one NRAS and one TP53 variant, and 20 variants in non-coding regions (**Supplementary Table 3**)

Genes (411): ADAMTS20 SETD2 EXT2 SAMD9 TNFAIP3 PPP2R1A CBL SMUG1 PTEN BLNK UGT1A1 ALK STK36 KDM6A ASXL1 IGF2 ETV4 MYH9 MN1 TRIM33 KIT IDH1 NTRK3 ZNF384 LRP1B BMPR1A CKS1B SSX1 TCF7L1 NSD2 CREBBP EXT1 CTNNB1 BIRC2 GATA3 NPM1 RECQL4 KAT6A MDM4 CDKN2C ERG FANCA ITGB3 TIMP3 SMARCA4 ACVR2A CDH1 AFF1 CDH5 ITGA10 HSP90AA1 BLM NIN HIF1A EGFR NUP214 CSF1R TP53 TGM7 CDK8 IRF4 MLH1 IL7R KNL1 UBR5 FGFR3 NCOA4 PLAG1 PPARG MAF EP400 MRE11 CDH20 AKT1 ATM FANCD2 RARA FLT1 SGK1 ETV1 PRDM1 BCR MARK1 MLLT10 ETS1 HRAS MMP2 CCNE1 NRAS PAK3 THBS1 SMAD4 HOOK3 EPHB1 MYCL NUP98 TGFBR2 LPP BCL3 SEPTIN9 LIFR RHOH IL2 MAGI1 TET2 PIK3R2 IRS2 CRKL LTK SOX11 IGF1R AKT2 CCND1 XPO1 RNF213 NOTCH4 HNF1A TPR SYNE1 BCL10 MET PER1 PTCH1 PDGFB REL TAF1L WRN EPHB4 BCL11B TAL1 ADGRB3 MAP2K1 RET MUTYH NFKB2 EML4 RUNX1 PRKDC RUNX1T1 FBXW7 MYD88 G6PD AR CYP2C19 PDE4DIP DDIT3 NOTCH2 NKX2-1 KAT6B PTPN11 TCL1A FOXL2 FZR1 MYC ERBB2 PAX5 KMT2C PIM1 NLRP1 ATRX KEAP1 STK11 MAPK1 AXL WT1 CYLD HSP90AB1 PDGFRA CHEK2 MBD1 JUN BCL2L2-PABPN1 SMO CTNNA1 ERBB4 BRD3 AMER1 ABL1 DST MSH6 DPYD GATA1 PLEKHG5 DDR2 SF3B1 TLX1 PMS1 FANCF AURKB TCF12 POT1 ERCC4 CDC73 NOTCH1 ADGRA2 KDR PTPRT DNMT3A ERCC5 GUCY1A2 CD79B SDHD BTK EPHA3 FGFR1 COL1A1 TNFRSF14 FOXP1 BCL2L1 AURKA DCC MAML2 PAX8 NF1 HCAR1 FANCG TRIM24 RALGDS ABL2 MYCN EP300 MARK4 XPC CRBN TRRAP BRAF SYK MAP2K2 BAP1 PML PHOX2B MCL1 NCOA1 CDK12 FLT3 MYH11 CMPK1 CILK1 CRTC1 BCL11A MAGEA1 NFE2L2 MAP2K4 DDB2 FOXO3 AKAP9 ING4 KMT2A ARID1A IKZF1 BCL6 SDHB RNASEL ATF1 PIK3CB JAK3 SOX2 PLCG1 AFF3 MUC1 UGT1A6 DEK FLI1 PIK3CG MTR TCF7L2 ADGRL3 ZNF521 MTRR CDKN2B FLT4 VHL PAX7 FGFR2 APC GRM8 FANCC HLF ESR1 TSC2 PTGS2 CEBPA FOXP4 GDNF BUB1B KLF6 PTPRD MPL KDM5C PBX1 AKT3 CREB1 FLCN NSD1 PDGFRB ATR DAXX SH2D1A CDH11 GNAQ SUFU IKBKE ARNT XPA SMARCB1 NF2 MAP3K7 MAFB CIC FN1 EZH2 MAPK8 SDHA RAF1 PIK3CA PALB2 PBRM1 TAF1 PKHD1 PRKAR1A CDK4 GNA11 TSHR CHEK1 TET1 TLR4 SRC PIK3R1 NBN EPHA7 SBDS CDKN2A ARID2 MYB PIK3C2B CCND2 ERCC1 NUMA1 NCOA2 FOXO1 NFKB1 POU5F1 TSC1 RB1 MSH2 PARP1 TCF3 CARD11 IL6ST SOCS1 KMT2D PAX3 RNF2 JAK1 XRCC2 PMS2 TRIP11 AURKC BRIP1 TNK2 BCL2 MALT1 USP9X GNAS ROS1 IKBKB EPHB6 ERBB3 FGFR4 IGF2R CDH2 BCL2L2 BIRC5 CDK6 WAS LTF FH GATA2 PIK3CD LCK ITGA9 NTRK1 IL21R IDH2 CSMD3 PSIP1 MITF LAMP1 TFE3 JAK2 KRAS TBX22 RPS6KA2 RRM1 MTOR BCL9 BIRC3 PGAP3 FAS TOP1 CD79A ITGB2 SDHC ERCC3 MDM2 MEN1 RAD50 SMAD2 DICER1 ERCC2 CYP2D6
Column: oncotarget-08-102033-s004.xlsx-CCP_genelist-Ensembl_annotation
Caption: missense, including one NRAS and one TP53 variant, and 20 variants in non-coding regions (**Supplementary Table 3**)

Genes (17): PTPRT MUTYH MST1R ITGB2 APC PALB2 ERCC5 ADAMTS20 XPC EPHB6 TGM7 FAT4 BRCA2 NCOR1 FN1 IGF2R TP53
Column: oncotarget-08-102033-s005.docx-0-Gene
Caption: literature review, 156 highly cited and frequently mutated oncogenes and tumor suppressor genes (see **Supplementary Appendix 1**)

Genes (8): SMARCA4 EGF NRAS NF1 KMT2C PTPRD LRP1B TP53
Column: oncotarget-08-102033-s006.docx-0-Type
Caption: From the WES raw data, VarScan identified 6,308 somatic variants (Figure 2, **Suppllementary Appendix 2**)

Genes (204): CD80 MST1R PTEN RRM1 KMT2C ICOSLG MET NTRK1 PBX1 VEGFA BRIP1 MYB RAD51D SEPTIN9 WRN KRAS TGFBR1 NF1 CEBPA BAP1 POLD1 RPL22 BUB1B CCND1 STK11 MLH1 MAP3K1 KEAP1 TRIM24 CYLD VEGFC SCG5 EPCAM CCNE1 BRAF BMPR1A DDR1 AFF2 SETD2 FN1 MTR ROS1 CDC73 JAK3 MAGEA1 NRAS USP9X CD86 HHLA2 GATA3 HSP90AA1 RNF213 JAK1 NOTCH1 PMS1 SLIT2 PBRM1 ITGA10 HLA-F WNT2 JAK2 RUNX3 LTK IFNAR1 BARD1 SEPTIN12 PIK3R3 KIT AXIN2 MRE11 NCOR1 AURKA ABL1 MAP2K1 PDGFRA FGFR3 ATM STAT1 IFNAR2 RB1 TRIP11 C1QA FANCG PDCD1LG2 CDK6 IRX1 RET NBN XRCC1 ARID1A MSH6 TOP1 KLF6 SP110 IFI44 ALK WNT2B RICTOR VHL MDM4 GATA1 FANCD2 BCL2 AKT3 AKT2 DST SPP1 SMAD3 TYK2 ADGRL3 PTPRD CILK1 FGFR1 NFE2L2 PDGFRB MTOR KLF5 MYH11 CASP8 CDKN2B VTCN1 PHOX2B STAT2 CDH1 MYC DDR2 NTRK2 IRF7 EGF SMARCB1 BRCA2 BTK AMER1 BIRC3 KIF2B PIK3R1 NOTCH4 LMAN1 KIF5B RPS6KA2 MUC1 POT1 MSH3 CTNNB1 EML4 MAFB HIF1A RAD51C PARP1 EGFR MSH2 IFNGR1 TP53 SOX2 KAT6B SDHA SMAD2 LRP1B INPP4B ERBB2 CD276 RNF2 PMS2 FGFR4 FBXW7 PIK3CA PALB2 DCC NFKBIA HECW1 TGFBR2 TBX3 MLH3 SEPTIN1 CD274 RAD50 FZR1 SMAD4 APC NTRK3 FAT4 SEPTIN10 FGFR2 ACVR2A SRC PRDM1 MUTYH CHEK2 ERBB4 CDK4 IRF9 XRCC2 STAT3 ENAH PTGS2 AFF3 PIM1 BRCA1 SEPTIN11 SMARCA4 CDKN2A ERCC2 MLLT10 ABL2
Column: oncotarget-08-102033-s002.xlsx-EECP_genelist-Gene_ID
Caption: additional 8 variants, 4 of which were also identified by WES (Figure 3 and **Supplementary Table 1**)

Genes (156): NFKBIA PTGS2 NBN HLA-F SLIT2 NF1 RAD51C RUNX3 NFE2L2 BMPR1A FGFR1 C1QA BRAF VEGFC LTK AFF2 VEGFA CD276 FAT4 ERBB2 PDGFRB HHLA2 SMAD4 MAP2K1 CD274 CASP8 PMS1 RB1 AXIN2 CTNNB1 AKT2 SEPTIN12 AKT3 EGFR PDCD1LG2 IRF9 TBX3 KLF5 LMAN1 JAK1 VHL FGFR3 ALK JAK3 CDH1 PTPRD NTRK3 BCL2 NTRK1 EPCAM BRCA1 DDR1 MTOR MRE11 NCOR1 MLH1 MAP3K1 CDK4 PDGFRA MYC POLD1 CD86 MST1R KEAP1 MSH6 ACVR2A NRAS BRCA2 CHEK2 TYK2 KIF5B HIF1A STAT2 WNT2 ARID1A FGFR4 TGFBR2 STK11 FGFR2 SCG5 SEPTIN1 CCND1 SMARCB1 ATM IRX1 INPP4B ICOSLG CDKN2B RPL22 CDK6 RICTOR PTEN CCNE1 PALB2 SEPTIN11 MUTYH ERBB4 ROS1 LRP1B AMER1 MUC1 SEPTIN10 PIK3R3 VTCN1 FBXW7 KMT2C BARD1 DCC STAT1 MYH11 GATA3 PIK3R1 EML4 KIF2B JAK2 WNT2B CD80 MLH3 TP53 IFI44 ABL1 SPP1 RET SMARCA4 SMAD3 IFNAR2 NOTCH1 NTRK2 IRF7 ENAH SETD2 APC RAD50 IFNAR1 PMS2 SP110 MET STAT3 KIT CDKN2A HECW1 XRCC1 KRAS ABL2 XRCC2 SEPTIN9 SMAD2 MSH2 BRIP1 PIK3CA IFNGR1 DDR2 EGF RAD51D MSH3 TGFBR1
Column: oncotarget-08-102033-s002.xlsx-EECP_genelist-Ensembl_annotation
Caption: additional 8 variants, 4 of which were also identified by WES (Figure 3 and **Supplementary Table 1**)

Paper: PMC5731933
